Paper: PMC3559077
Gene lists read by software from the paper's tables and supplementary files (Rummagene). Names were converted to human gene symbols, whatever the organism studied; row order is not kept.

Column: ijn-8-421.nxml--Formulation_No; ijn-8-421.pdf-2-Formulation
Caption: **Table 1**  Characterization of GbEN formulations by measuring entrapment efficiency and particle size (mean ± SD, n = 3)F1F2F3F4F5F6F7F8F9F10
Genes (8): F2 F8 F7 F9 F3 ATP5PF F5 F10
